Gene lists read by software from the paper's tables and supplementary files (Rummagene). Names were converted to human gene symbols, whatever the organism studied; row order is not kept.

Genes (8): CDKN2D, EXOSC1, EXOSC10, MRPL28, PRDX6, TCEAL1, TMED3, TPPP3
Column: mbo002173295st3.docx-0-Associated_plasmids2_3

Paper: PMC5414004
